Paper: PMC9113221
Source: Rummagene, which extracts columns of genes from supplementary tables. Genes are given as human symbols even where the study used another organism, and not in the table's order.

Column: Table_1.XLSX-Sheet1-Gene_Name
Caption: proteins. Of these, 601 proteins were differentially expressed (DE; 400 upregulated and 201 downregulated; **Supplementary Table 1**)  List of DE proteins from whole proteome analysis  Click here for additional data file
Genes (582): ABHD13, ABHD4, ACAP1, ACRV1, ACTRT1, ADAM22, ADAMTS10, ADAMTS15, ADCYAP1R1, ADGRA2, ADGRE5, ADGRG1, AGT, AHR, ALAS1, ALX1, AMD1, AMER1, ANGPTL2, ANKRD12, ANOS1, ANTXR1, APOBEC3G, APOL2, APOL6, ARHGAP29, ARHGAP30, ARHGAP44, ARID4A, ASB4, ASB7, ASPHD2, ASS1, ASXL3, ATOH1, ATP8B2, ATP8B3, AZGP1, B2M, B4GALT1, B4GALT5, BBC3, BBIP1, BID, BNIP3, BRI3, BRINP2, BST2, BTBD17, BTD, BTN3A2, BTN3A3, C16orf96, C1QA, C1QB, C1QC, C1QL1, C1QL2, C1QL3, C1QTNF5, C1R, C1S, C2orf69, C3, C6orf118, CADM3, CAPN12, CASP1, CASP7, CBLC, CCDC141, CCDC159, CCDC170, CCL13, CCL2, CCL20, CCL5, CCND1, CCND2, CD274, CD2AP, CD38, CD40, CD82, CDC42EP4, CDCA7, CDCP1, CDH1, CDH10, CDH20, CDK6, CDSN, CEBPB, CELSR1, CFAP70, CHI3L1, CHST11, CLEC3B, CLIC4, CLVS1, CMPK2, CNTN6, CNTRL, COXFA4L3, CPA2, CPA4, CPM, CRB1, CRISPLD1, CSF1, CSPG5, CSTA, CTSS, CX3CL1, CXCL1, CXCL10, CXCL11, CXCL5, CXCL8, CXCR4, CYP1B1, CYP7B1, DACH2, DDX60, DDX60L, DGKH, DKK3, DMP1, DNAJA1, DNPEP, DRC11, DSC1, DSG1, DTX3L, ECE1, EDEM1, EDNRB, EEF2K, EEPD1, EFCAB8, EFHC1, EFNB3, EIF2AK2, ENC1, EPS8L1, EPSTI1, ERAP1, ERO1B, ESPN, EVA1A, F2RL1, FAAH2, FAM217B, FAS, FBN3, FBXO6, FCGRT, FDX1, FEZ1, FGD3, FGFR3, FIBIN, FLG, FLG2, FMN1, FMN2, FOSL1, FOSL2, GABBR2, GAS2, GBP1, GBP2, GBP3, GBP4, GBP5, GBP6, GBP7, GCH1, GCLM, GDPD5, GEN1, GFPT2, GFRA1, GFRA2, GIP, GIPC2, GJA1, GJA9, GOLGA6A, GPR146, GPR183, GPR84, GRIN2B, GSAP, GSC2, GSDMD, GTPBP2, HCN2, HELZ2, HERC3, HERC5, HERC6, HLA-C, HLA-E, HLA-F, HOOK2, HRNR, HUNK, ICAM1, ICAM5, ICOSLG, IFI16, IFI30, IFI35, IFI44, IFI44L, IFI6, IFIH1, IFIT1, IFIT2, IFIT3, IFIT5, IGFBP3, IL23R, IL4I1, IL6, ILDR1, IRAK2, IRAK4, IREB2, IRF2, IRF4, IRF7, IRF9, ISG15, ISG20, ITGB4, ITM2C, JARID2, JUN, JUNB, JUND, KAT6B, KCNF1, KCNJ10, KCNK2, KIAA1586, KIF18A, KIF20B, KMT2B, KPRP, KRT1, KRT10, KRT13, KRT14, KRT16, KRT17, KRT19, KRT2, KRT26, KRT31, KRT5, KRT6A, KRT6B, KRT6C, KRT74, KRT77, KRT9, LAP3, LCOR, LCORL, LGALS9, LGMN, LIF, LIMCH1, LIN37, LIPN, LOX, LOXL1, LOXL2, LPL, LRP10, LRP2, LRRN2, LYN, MAGED4, MAK, MAN1C1, MAPK8IP1, MDGA1, MEGF10, MEIKIN, MFSD1, MFSD2A, MGLL, MMP14, MMP15, MMP2, MMP23B, MMP24, MMP3, MMP7, MORC4, MRPS14, MT-ATP8, MT1E, MT1F, MT1G, MT1X, MT2A, MTHFD2L, MX1, MX2, NADK, NAIP, NAMPT, NDRG4, NFIB, NFKB1, NFKB2, NFYA, NIBAN1, NIBAN3, NICOL1, NIPAL3, NLRC5, NMI, NOCT, NRCAM, NRP2, NT5E, NUB1, NUP210L, OAS1, OAS2, OAS3, OASL, OIT3, OLFM2, OLIG1, OLIG3, OPTN, OR2G6, OSER1, OTOG, OTOGL, P3H2, PAGR1, PARP10, PARP12, PARP14, PCDH10, PCNX1, PCTP, PDCD4, PDLIM1, PDPN, PDZRN4, PHOSPHO1, PID1, PIK3IP1, PIP, PKHD1, PKIG, PKP1, PLA2G4E, PLAT, PLAU, PLAUR, PLCH2, PLEKHA4, PLEKHO1, PLSCR1, PML, PMP2, PNKD, PNPT1, POLR3G, PPP1R15A, PRDX6, PRKN, PROM1, PSMB10, PSMB8, PSMB9, PSME1, PSME2, PTGS2, PTPRD, PTPRN2, PTPRZ1, PTX3, PYGO1, PYHIN1, R3HDM2, RAMP1, RASSF8, RAVER2, RDH10, RDX, REL, RELB, REXO5, RGCC, RGMA, RIGI, RIPK2, RND3, RNF114, RNF19A, RNF213, RPE65, RPF1, RSAD2, RUNX1, RUNX2, S100A14, S1PR3, SALL2, SAMD14, SAMD4A, SAMD9, SAMD9L, SAMHD1, SBSN, SCG5, SCGB2A2, SCGN, SCN4B, SCRG1, SDC2, SDC3, SDC4, SECISBP2, SEMA6B, SEMA6D, SEMA7A, SERPINA3, SERPINB12, SERPINB8, SERPINE2, SESN3, SEZ6, SHB, SHFL, SKAP2, SLC12A7, SLC15A2, SLC15A3, SLC2A11, SLC2A6, SLC30A1, SLC32A1, SLC34A3, SLC39A14, SLC43A2, SLC43A3, SLC45A1, SLC6A1, SLCO1B3, SLFN11, SLFN13, SLFN5, SLIT3, SMOC1, SNCAIP, SNPH, SNTG2, SNX21, SOD2, SORL1, SOX6, SOX8, SP110, SP140, SP6, SPA17, SPARCL1, SPATS2L, SPCS1, SPHK1, SPIDR, SPOCK2, SPON1, SPRR1A, SPRR2A, SQOR, SQSTM1, ST8SIA5, STAP2, STAT1, STAT2, STOX2, SULF2, SUMF1, SYBU, SYNPO, SYT3, SYTL4, TACR1, TAF4B, TAP1, TAP2, TAPBP, TDRD7, TEKT2, TESK1, TFAP2D, TFPI, TFPI2, TGFBR2, TGM2, TGM3, THEMIS2, TIMP1, TIMP2, TIMP3, TMCO5A, TMOD1, TMPRSS6, TNF, TNFAIP2, TNFAIP3, TNFAIP8, TNFRSF11B, TNFRSF12A, TNIP1, TNNT1, TPTE2, TRAF1, TRAFD1, TRIM14, TRIM21, TRIM22, TRIM25, TRIM9, TRPC4, TSPAN11, TSPAN18, TSPAN9, TXNDC15, TYMP, UBA7, UBD, UBE2L6, UBN2, UNC5C, UNC93B1, USP18, UXS1, VAMP5, VCAM1, VWA1, WARS1, WDFY4, WNT5A, WNT5B, XYLT1, YIPF1, YRDC, ZAN, ZBTB18, ZBTB3, ZC3HAV1, ZCRB1, ZFP36, ZFP36L1, ZFP36L2, ZMYM5, ZNF134, ZNF195, ZNF334, ZNF43, ZNF433, ZNF444, ZNF469, ZNF526, ZNF555, ZNF646, ZNF654, ZNF689, ZNFX1

Column: fnmol-15-870085.nxml--Antibody
Caption: from AD and age-matched NS donors; their demographic and clinical information is listed in **Table 5**  Clinical characterization of post-mortem brain patient donorsC1C0C2C6C5C7
Genes (7): BST2, CD274, GFAP, HLA-E, ICOSLG, PDPN, VCAM1
